Paper: PMC8686251
Source: Rummagene, which extracts columns of genes from supplementary tables. Genes are given as human symbols even where the study used another organism, and not in the table's order.

Column: 13018_2021_2871_MOESM3_ESM.docx-0-Unnamed_0
Caption: significantly higher in TXA-treated knees compared to native (p = 0.027 and p = 0.04**3**)  Additional file 3: Table S3. Inflammatory cytokines in joint capsular tissue
Genes (7): IL4, CCL2, TNF, CCL5, IL13, IL6, IL10
